Gene lists read by software from the paper's tables and supplementary files (Rummagene). Names were converted to human gene symbols, whatever the organism studied; row order is not kept.

Genes (974): AARD, ABCA6, ABCB8, ABCD4, ABCG4, ABR, ACAA1, ACAD10, ACAD9, ACADS, ACCS, ACE2, ACTR1B, ACTR2, ADAMTS1, ADCY6, ADH4, ADORA2B, ADRM1, AGK, AGO1, AK2, AK4, AKIRIN1, AKT1, ALDH3A2, ALG11, ALKBH1, ALKBH5, ALPL, AMDHD2, AMOTL1, AMPD2, ANKRD39, ANKRD54, ANKRD65, ANKS3, ANXA11, AOAH, AOC3, AP1M2, AP2A1, AP2A2, AP3M2, AQP1, AQP3, AQP5, AQP8, ARFIP2, ARHGAP1, ARHGAP27, ARHGAP35, ARHGEF19, ARHGEF5, ARID5A, ARL8A, ARMC6, ARMC7, ARMH1, ARVCF, ASB2, ASCL2, ASH1L, ATP2A2, ATP2A3, ATP5F1D, ATP6V0A2, ATP6V0E2, ATP6V1D, ATXN7L1, ATXN7L3, AURKA, AURKB, AXIN1, AXIN2, AZGP1, B4GALNT4, B4GALT6, BABAM2, BACC1, BACE1, BARX2, BAZ1B, BBLN, BCAN, BCDIN3D, BCL2L2, BET1, BNIP1, BOK, BORCS8, BRF1, BRF2, C12orf43, C14orf180, C16orf54, C1R, C2CD2L, C5AR1, C5AR2, C6orf89, C8A, CA7, CABYR, CACNG1, CALHM2, CALHM4, CALU, CAMKV, CAPN5, CARHSP1, CARNS1, CASKIN2, CASP2, CBX6, CCDC116, CCDC137, CCDC69, CCDC85C, CCDC86, CCDC88C, CCKBR, CCL21, CCL24, CCND3, CCNQ, CCR1, CCS, CD14, CD247, CD300LG, CD86, CD8A, CDAN1, CDC25A, CDC42BPB, CDC42BPG, CDC42EP4, CDC42SE1, CDC7, CDH20, CDK9, CDSN, CELF3, CEND1, CEP85, CERS3, CERS5, CFAP410, CFAP97, CHAC1, CHD2, CHD3, CHLSN, CHRM4, CHST4, CIAO1, CIAO3, CILP2, CLCN7, CLDN11, CLDN4, CLIC3, CLNS1A, CMTM5, CMTR1, CNGA2, CNNM4, CNPPD1, CNPY4, COL27A1, COL4A1, COLQ, COPS8, COPZ1, CORO2A, CORO6, CPLX3, CPNE6, CPOX, CPSF4, CPTP, CPXM1, CREB3L2, CREB3L3, CRISPLD2, CRP, CSRP1, CST7, CTBP2, CTDSP2, CTNND1, CTNS, CTSB, CTSD, CTU1, CUL7, CWC25, CX3CR1, CYB561D2, CYB5R5, CYP2E1, CYP2U1, DAAM2, DAB2IP, DAGLB, DAPK3, DBNL, DCAF17, DCLK1, DCSTAMP, DCTN2, DDB2, DDI1, DDX31, DDX6, DELE1, DENND2B, DGAT2, DIP2B, DIRAS2, DLG3, DNAH9, DNAJA3, DNAJB2, DNAJC7, DNALI1, DOCK2, DOK4, DOLK, DOLPP1, DPP3, DPT, DPYSL3, DPYSL4, DPYSL5, DRAM1, DSG1, DSTYK, DTNA, DTNB, DTX1, DUSP26, DUSP3, DYNLL2, EAF1, EDC4, EDEM1, EDN2, EED, EEF1AKMT1, EFCAB6, EFHD2, EFNA4, EFS, EGR1, EGR4, EIF2B1, EIF4E2, ELAVL4, EMD, EML2, EMX1, EMX2, ENDOU, ENTR1, EPHA4, EPM2A, ERI3, ERLEC1, ERLIN1, ESM1, ESRRA, ESYT1, EVI5L, EZH1, F11R, F13A1, FAAP20, FADS2, FAM117A, FAM117B, FAM168B, FAM234A, FAM53C, FAM78A, FASN, FBF1, FBXO25, FBXO44, FBXO47, FBXO7, FCHO2, FGD1, FGD3, FGF2, FGFR1, FITM2, FKBP4, FLNB, FN3KRP, FNDC5, FNTB, FOSL2, FOXP3, FRMD4B, FSTL1, FSTL3, FUT1, FUT6, FYN, GAB3, GALE, GALNT17, GALNT6, GANAB, GAPDHS, GATB, GCGR, GCN1, GDAP1, GDF10, GDPD5, GFER, GFRA1, GGA2, GGA3, GID4, GIGYF2, GIMAP5, GJB3, GLUL, GMIP, GNG4, GNG7, GOLGA5, GORASP2, GOSR2, GPC1, GPD2, GPNMB, GPR17, GPR37L1, GPR61, GPR68, GPS1, GPT2, GPX3, GRINA, GRM3, GSG1L, GTF3C1, GTPBP1, GYS1, H1-0, H1-3, H2AX, HADHA, HAPLN3, HAUS2, HAUS5, HDAC7, HDAC8, HDHD3, HEPACAM, HES2, HES5, HES6, HID1, HIF3A, HNF1A, HNRNPK, HOXB13, HOXB4, HPF1, HSD3B7, HSF1, HTT, ICE1, ID1, IDH2, IER2, IFFO1, IFI35, IFNGR1, IGF2BP3, IGFBP2, IKBKB, IL17F, IL1B, IL21R, IL22RA1, IMP4, IMPA2, INO80E, INPP5D, INSIG1, INSL3, INTS4, INVS, IPO5, IRAG1, ITFG2, ITGA11, ITGA3, ITGB5, ITPRIP, JAM3, KCNAB3, KCNC1, KCNC4, KCNJ10, KCNJ2, KCNN4, KCTD11, KCTD5, KEAP1, KHNYN, KIAA1143, KIF24, KIT, KLHL18, KLHL21, KLHL29, KLHL33, KPNA6, KPTN, KRT15, KRT78, KRT82, LAMP2, LAS1L, LAT2, LDB3, LELP1, LENG8, LGALS7B, LHX3, LIMK2, LIX1, LMAN2, LNX2, LRP5, LRRC10B, LRRC20, LRRC30, LRRC47, LRRC8A, LRRTM3, LTBP2, LY6E, LYPD1, LYPD3, LYRM9, LYSMD1, LYSMD2, LYZ, LZTS2, MAD1L1, MADD, MAFG, MAN2A2, MAP3K15, MAPK14, MAPK8IP3, MAPKAP1, MASP1, MAVS, MC2R, MCAM, MCAT, MCHR1, MCOLN1, MCRIP1, MEAK7, MED29, MEF2A, MEN1, MFGE8, MFNG, MGAT5B, MGRN1, MIER2, MIGA2, MINDY3, MLYCD, MMP15, MOB2, MOB3B, MOG, MPRIP, MPST, MRPL4, MRPL51, MRPL53, MRPL54, MRPL9, MRPS2, MRPS27, MRPS34, MRS2, MTA1, MTERF4, MTF1, MTMR3, MTRFR, MTURN, MUL1, MVK, MXRA8, MYADML2, MYBL2, MYD88, MYL9, MYLK2, MYO1C, MYO1D, MYO9B, MYOZ3, NAALADL1, NAGA, NAT1, NAT14, NCAN, NDST1, NDUFAF3, NDUFAF6, NECAB2, NEMP1, NEURL4, NFATC1, NFE2L1, NGRN, NHERF2, NHERF4, NKG7, NKIRAS1, NKPD1, NKX2-1, NLGN2, NLRP5, NME3, NNAT, NOB1, NOBOX, NOD2, NOL12, NOP16, NOXA1, NPAS1, NR1H3, NRSN1, NRSN2, NSG2, NTAQ1, NTNG2, NUDCD3, NUDT7, NUP43, NUPR1, OCIAD2, ODAD3, OGFOD2, OPA3, ORAI2, OS9, OSBP, OSBPL7, OTULIN, OVOL1, OXLD1, P2RX4, PAK6, PAN2, PANK1, PANX2, PAOX, PAQR3, PAQR6, PARN, PARP16, PAX5, PC, PCID2, PCIF1, PDE2A, PDE4DIP, PDGFB, PDGFRB, PDPN, PDRG1, PDSS2, PEAR1, PERM1, PEX11A, PFDN1, PFDN5, PFKFB2, PGAM1, PGAP3, PGBD5, PGF, PGK1, PGRMC2, PGS1, PHC2, PHETA2, PHF12, PHF19, PHF2, PHF20L1, PHKG1, PHLDB1, PHOSPHO1, PI16, PI4K2A, PICK1, PIK3IP1, PIK3R2, PIM2, PITPNB, PLA2G12A, PLA2G2F, PLAC9, PLCL2, PLD3, PLD6, PLEKHA1, PLEKHG5, PLEKHH3, PLEKHM2, PLIN3, PLIN5, PLPPR2, PLXNA2, PNMA8A, PNPLA1, PNPO, POFUT1, POFUT2, POFUT3, POGLUT3, POGZ, POLE4, POLR3A, POLR3GL, POLR3H, POMK, PON1, PPIL1, PPP1R12C, PPP1R14C, PPP1R16B, PPP2R3B, PPP2R5B, PPP2R5D, PPP5C, PRKCG, PRKX, PRSS53, PSMB8, PSMC3IP, PSMD11, PSTPIP1, PTAFR, PTGFR, PTPN1, PTPRH, PTRHD1, PTTG1IP, PYGB, PYGO2, QDPR, QKI, QRSL1, QTMAN, R3HDM4, RAB15, RAB30, RAB33B, RAB3IL1, RAB40C, RAB6B, RABAC1, RABGAP1, RABGGTA, RAD9A, RAD9B, RALGAPB, RANBP10, RAP2B, RARA, RARG, RASA3, RASA4B, RASL10A, RASSF1, RASSF5, RASSF7, RAX2, RBFOX3, RBX1, RCBTB2, RCC1L, RCOR3, REEP2, RFC5, RFX2, RGS16, RGS20, RHBDF2, RHOB, RHOBTB2, RHOF, RHOJ, RIMS2, RIN1, RIPK4, RNF149, RNF183, RNF185, RNF220, RNF25, RNF4, RNF43, RPRM, RPS6KA5, RSAD2, RTP5, RUBCNL, RUSC2, RXRB, SAA4, SARM1, SARS2, SART1, SCAMP4, SCAMP5, SCARB1, SCN5A, SCTR, SCYL3, SDC1, SDC3, SDCBP2, SELENON, SEMA4D, SERPINB9, SERPINF2, SERTAD3, SERTAD4, SETD6, SFRP1, SFTPC, SGCB, SGSH, SH2D6, SH3GLB2, SHC1, SHISA2, SIGLEC1, SIK2, SIPA1L2, SIRAL2, SKAP2, SLC12A4, SLC19A1, SLC20A2, SLC22A7, SLC25A19, SLC25A29, SLC25A31, SLC25A44, SLC26A6, SLC2A3, SLC2A4RG, SLC2A6, SLC31A1, SLC35D1, SLC38A10, SLC38A3, SLC38A7, SLC39A13, SLC39A5, SLC39A7, SLC46A1, SLC46A3, SLC4A1, SLC5A11, SLC5A12, SLC6A2, SLC6A9, SLC71A1, SLC8B1, SLC9A5, SLCO1A2, SMAD5, SMARCA4, SMARCA5, SMG9, SMIM1, SMIM3, SMO, SMPD1, SNAPC4, SNCB, SNF8, SNRNP25, SNU13, SOAT2, SOX13, SPACA9, SPARC, SPATA13, SPC24, SPMIP2, SPN, SPNS3, SPOCK2, SPPL3, SPR, SPSB1, SPSB3, SPTA1, SPTBN1, SPTBN5, SRPRB, STARD10, STARD3, STAT3, STK16, STK40, STMN3, STOML2, STPG1, STX5, STX6, SUSD2, SYNDIG1, SYNGR1, SYNRG, SYP, SYT11, TAF8, TAMALIN, TAT, TBC1D14, TBCD, TBX19, TBX21, TCF21, TEDC2, TENT5B, TESK1, TFCP2L1, TFEB, TGFBR2, TGFBRAP1, TGM2, THAP3, THOC2, THOP1, THY1, TIMCC, TIMM22, TIMM8B, TIPE2, TLCD5, TMBIM1, TMBIM6, TMED4, TMEM101, TMEM120B, TMEM125, TMEM129, TMEM130, TMEM140, TMEM18, TMEM182, TMEM184A, TMEM198, TMEM214, TMEM231, TMEM234, TMEM94, TNC, TNFRSF1B, TNFRSF9, TNFSF13, TNPO3, TNS1, TNS4, TOB2, TOLLIP, TPRG1L, TRAF4, TRAPPC12, TRAPPC4, TRARG1, TRIM11, TSLIG2, TSPAN33, TSPYL1, TSR2, TSSK1B, TTC22, TTL, TTLL12, TTR, TTYH2, TWF2, UBAC2, UBE2J2, UBE2O, UBE3A, UBTD1, UBXN2A, UCN3, UHRF1, ULK2, ULK3, UNC119, UNC45B, UNC5B, UNC93A, UNK, UPK1B, USP22, UTP15, VAMP8, VAT1, VMA21, VOPP1, VPS26B, VPS36, VSTM2L, WASF2, WASHC1, WDR81, WDR82, WFIKKN2, WNT2, WNT2B, WWP2, YAP1, YARS2, YIPF2, YOD1, YPEL1, YWHAB, ZACN, ZAP70, ZBTB7B, ZC3H10, ZC3H12A, ZC3HC1, ZFAND2A, ZFAND3, ZFAND4, ZFYVE27, ZGPAT, ZHX1, ZNF227, ZNF341, ZNF362, ZNF502, ZNF579, ZNF688, ZNF691, ZNRF1, ZPBP2, ZSCAN2, ZSCAN21, ZSWIM1
Column: Table1.xlsx-mirnet_mir_gene-Unnamed_3

Paper: PMC11329941
